Paper: PMC13730887
Source: Rummagene, which extracts columns of genes from supplementary tables. Genes are given as human symbols even where the study used another organism, and not in the table's order.

Column: v1.xml-Table_2-Patient_no
Genes (5): ATP5PF F2 F3 F5 F7
